Source: Rummagene, which extracts columns of genes from supplementary tables. Genes are given as human symbols even where the study used another organism, and not in the table's order.

Genes (33): MOK, TGFBR2, FOXA2, COL6A3, PLAU, MT1G, TNFRSF21, TNFRSF19, RGCC, DUSP5, ANPEP, HPCAL1, FOSL1, TOX2, PHLDA1, TMEM158, SH2B3, FGD5, TM4SF1, IGFBP4, TAGLN3, BCAR3, SPRY4, ARHGDIB, TRIB1, MLPH, ERRFI1, UBASH3B, CYBA, MTMR11, FBXO32, GSTM2, PPP1R14A
Column: Table_2.DOCX-0-Gene_symbol
Caption: identified PHLDA1. The complete results of the three algorithms and GSE49003 are provided in **Supplementary Tables 2**  the 33 upregulated DEGs were screened out from GSE49003 with p-value <0.05 and logFC >2  Click here for additional data file

Paper: PMC7479240
